Gene lists read by software from the paper's tables and supplementary files (Rummagene). Names were converted to human gene symbols, whatever the organism studied; row order is not kept.

Genes (125): ABCA12 ACADM ACADS ADA ALPL ANTXR2 AR ARFGEF2 ARSL ASS1 ASXL1 ATP7B ATRX BBS1 BCS1L BRAF BTD BUB1B CASP10 CBL CFTR CHD7 CHRNA1 CLCN1 CLRN1 COL1A1 COL1A2 COL2A1 COL4A3 COL7A1 CPT2 CSF1R CTNS CYP21A2 DLD DNAH5 ERCC2 EYA1 F11 FAH FASLG FGF8 FGFR1 FGFR2 FLNA FMO3 G6PC1 G6PD GAA GALE GALK1 GBA1 GFAP GFI1 GJB2 GLI3 GLRA1 GNAS GNPAT GNPTAB GNRHR GSS HESX1 HEXA HGSNAT HPS3 HSD17B10 KBTBD13 KMT2D KRAS KRT16 KRT5 KRT8 LHX4 MAT1A MPZ MYH3 MYO15A MYOT NCF2 NKX2-1 NPC2 NPHS1 NPHS2 OCA2 OTC PACS1 PAX2 PDHA1 PIK3CA PKLR PLG PNKD POLG POLH POR PORCN PRF1 PTEN PTPN11 RAG2 RANBP2 RS1 RUNX1 RYR1 SCN2A SEC23B SFTPC SGCE SLC22A5 SLC26A4 SLC3A1 SMAD4 SOX2 TF TGFBR1 TGM1 TNFRSF13B TSEN2 TSPAN12 VHL WFS1 WNK4 WNT10A XPC
Column: gim201750x2.xlsx-TableS2A-Table_S2A_Summary_of_the_190_variants_classified_as_likely_pathogenic_in_the_ClinVar_database; gim201750x2.xlsx-TableS2D-Table_S2D_Summary_of_the_190_variants_based_on_evidence
Caption: Click here for additional data file

Genes (41): ABCA12 ACADS ALPL ARFGEF2 ASS1 BBS1 BTD BUB1B CFTR CLCN1 CTNS CYP21A2 EYA1 FAH FGF8 FMO3 GALE GALK1 GJB2 GNPAT GNPTAB KBTBD13 KRT16 KRT8 MYO15A NCF2 NPHS2 OCA2 OTC PAX2 PNKD POLH POR PRF1 RAG2 SFTPC TF TGM1 TNFRSF13B WNT10A XPC
Column: gim201750x2.xlsx-TableS2B-Table_S2B_R_Summary_of_the_38_frequent_recessive_variants_classified_as_likely_pathogenic_in_the_ClinVar_database
Caption: Click here for additional data file

Genes (95): ACADM ACADS ADA ANTXR2 AR ARSL ASXL1 ATP7B ATRX BCS1L BRAF CASP10 CBL CHD7 CHRNA1 CLCN1 CLRN1 COL1A1 COL1A2 COL2A1 COL4A3 COL7A1 CPT2 CSF1R DLD DNAH5 ERCC2 EYA1 F11 FASLG FGF8 FGFR1 FGFR2 FLNA G6PC1 G6PD GAA GALE GBA1 GFAP GFI1 GLI3 GLRA1 GNAS GNRHR GSS HESX1 HEXA HGSNAT HPS3 HSD17B10 KMT2D KRAS KRT5 KRT8 LHX4 MAT1A MPZ MYH3 MYOT NKX2-1 NPC2 NPHS1 OCA2 OTC PACS1 PDHA1 PIK3CA PKLR PLG POLG PORCN PTEN PTPN11 RANBP2 RS1 RUNX1 RYR1 SCN2A SEC23B SFTPC SGCE SLC22A5 SLC26A4 SLC3A1 SMAD4 SOX2 TGFBR1 TGM1 TNFRSF13B TSEN2 TSPAN12 VHL WFS1 WNK4
Column: gim201750x2.xlsx-TableS2C-Table_S2C_R_Summary_of_the_47_rare_recessive_variants_classified_as_likely_pathogenic_in_the_ClinVar_database
Caption: Click here for additional data file

Genes (908): AAAS ABAT ABCA12 ABCA3 ABCB11 ABCC6 ABCC8 ABCD1 ABHD12 ACAD9 ACADL ACADM ACADS ACADSB ACADVL ACAT1 ACE ACOX1 ACTA1 ADA ADAMTS10 ADAMTS13 ADAMTS2 ADAMTSL2 ADGRG1 ADGRV1 AGA AGL AGPAT2 AGPS AGRN AGT AGTR1 AGXT AHI1 AIMP1 AIRE AKT3 ALDH18A1 ALDH3A2 ALDH5A1 ALDH7A1 ALDOB ALG1 ALG11 ALG12 ALG13 ALG2 ALG3 ALG6 ALG8 ALG9 ALMS1 ALOX12B ALOXE3 ALPL ALS2 ALX1 ALX3 AMACR AMT ANKH ANO10 ANO3 ANTXR2 AP3B1 APTX AQP2 AR ARFGEF2 ARG1 ARHGEF9 ARL13B ARL6 ARSA ARSB ARSL ARX ASL ASPA ASPM ASS1 ASXL1 ATCAY ATIC ATM ATP1A3 ATP2B3 ATP6AP2 ATP6V0A2 ATP7B ATP8B1 ATR ATRX AUH AVPR2 B3GLCT B4GALT1 BAAT BAG3 BBS1 BBS10 BBS12 BBS2 BBS4 BBS5 BBS7 BBS9 BCKDHA BCKDHB BCOR BCS1L BEST1 BLM BLOC1S3 BRAF BRIP1 BSCL2 BTD BTK BUB1B CA5A CACNB4 CASK CASP10 CAV3 CBL CBS CC2D2A CCDC8 CCDC88C CCN6 CD19 CD40LG CD96 CDAN1 CDH23 CDK5RAP2 CDKL5 CEP152 CEP290 CFH CFL2 CFTR CHAT CHD7 CHRNA1 CHRNB1 CHRND CHRNE CHRNG CHST14 CHST3 CLCF1 CLCN1 CLCN2 CLDN1 CLDN19 CLN3 CLN5 CLN6 CLN8 CLPB CLRN1 CNGB3 COG1 COG4 COG5 COG6 COG7 COG8 COL11A2 COL17A1 COL1A1 COL1A2 COL2A1 COL4A1 COL4A3 COL6A1 COL7A1 COL9A1 COL9A2 COL9A3 COLQ COMP COQ2 COQ8A CORO1A COX10 CPAP CPLANE1 CPS1 CPT1A CPT2 CREBBP CRLF1 CRTAP CRYAB CSF1R CSTB CTC1 CTDP1 CTNS CTSD CTSK CUL7 CYBA CYBB CYC1 CYP11A1 CYP17A1 CYP1B1 CYP21A2 CYP27A1 CYP27B1 CYP4F22 D2HGDH DARS2 DBH DBT DCDC2 DCLRE1C DCN DCX DDB2 DDC DGUOK DHCR24 DHCR7 DHDDS DHH DKC1 DLAT DLD DLL3 DMD DMP1 DNAH11 DNAH5 DNAJC19 DNAJC5 DNAL1 DNM1L DNMT3B DOCK8 DOK7 DOLK DPAGT1 DPM1 DPM3 DPYD DSP DST DTNBP1 DYNC2H1 DYRK1A EBP EDA EDAR EDARADD EDN3 EDNRB EFEMP2 EFNB1 EHMT1 EIF2AK3 EIF2B1 EIF2B2 EIF2B3 EIF2B4 EIF2B5 ELANE ELN ELP1 ENPP1 EP300 EPG5 EPHX1 EPM2A ERBB3 ERCC1 ERCC2 ERCC3 ERCC4 ERCC5 ERCC6 ERCC8 ESCO2 ETFA ETFB ETFDH ETHE1 EVC EVC2 EXOSC3 EYA1 F11 F5 F9 FA2H FAH FAM20C FANCA FANCB FANCC FANCD2 FANCE FANCF FANCG FANCI FANCL FANCM FASLG FBLN5 FBN1 FBN2 FERMT1 FGA FGB FGD4 FGF10 FGF3 FGF8 FGFR1 FGFR2 FGFR3 FGG FH FKRP FKTN FLCN FLNA FLNB FLNC FMO3 FOXC1 FOXL2 FOXN1 FOXP3 FRAS1 FREM1 FREM2 FRMD7 FUCA1 FZD4 G6PC1 G6PC3 G6PD GAA GALC GALE GALK1 GALNS GALT GAMT GAN GATM GBA1 GBE1 GCDH GCK GCSH GFAP GFI1 GFM1 GFPT1 GJA1 GJB2 GJB6 GJC2 GLB1 GLDC GLE1 GLI3 GLIS2 GLMN GLRA1 GLRB GLUD1 GNAS GNPAT GNPTAB GNPTG GNRH1 GNRHR GNS GORAB GOSR2 GP1BA GP1BB GP9 GPC3 GPC4 GPHN GPR143 GRHPR GRIP1 GSS GTF2H5 GUCY2D GUSB H6PD HADH HADHA HADHB HAL HAX1 HBA1 HBA2 HBB HCCS HEPACAM HES7 HESX1 HEXA HEXB HGSNAT HIBCH HLCS HMGCL HOXA13 HPRT1 HPS1 HPS3 HPS4 HPS5 HPS6 HRAS HSD17B10 HSD17B3 HSD17B4 HSD3B2 HSPG2 HYCC1 HYLS1 ICOS IDS IDUA IFT80 IGBP1 IGF1 IGHMBP2 IKBKG IL2RA IL2RG IL7R INPP5E INSR INVS IQCB1 ISCU ITGA6 ITGB4 IVD JAG1 JAK3 KANK1 KBTBD13 KCNE1 KCNJ1 KCNJ11 KCNJ13 KCNQ1 KCNQ2 KCTD7 KIF1A KIF21A KIF7 KIFBP KISS1R KMT2A KRAS KRT14 KRT16 KRT17 KRT18 KRT5 KRT6A KRT6B KRT6C KRT8 L1CAM LAMA2 LAMA3 LAMB2 LAMB3 LAMC2 LAMP2 LARGE1 LBR LCA5 LFNG LHX3 LHX4 LIFR LMBRD1 LMNA LMX1B LPIN2 LPL LRP2 LRP5 LRPPRC LTBP2 LTBP4 LYST MAGT1 MAN2B1 MAP2K1 MAP2K2 MAPK10 MAT1A MATN3 MCCC1 MCCC2 MCEE MCOLN1 MCPH1 MECP2 MED12 MESP2 MFN2 MFSD8 MGAT2 MID1 MKS1 MLC1 MLPH MMAA MMAB MMACHC MMADHC MMUT MOCS1 MOGS MPDU1 MPI MPL MPV17 MPZ MRPS16 MRPS22 MTHFR MTM1 MTO1 MTR MTRR MTTP MUSK MVK MYCN MYH3 MYH7 MYLK MYO15A MYO5A MYO5B MYO7A MYOT NAGA NAGLU NAGS NBN NCF1 NCF2 NCF4 NDP NDST1 NEB NEK8 NEU1 NEUROG3 NHLRC1 NHP2 NIPAL4 NIPBL NKX2-1 NLRP3 NME8 NOP10 NOTCH2 NPC1 NPC2 NPHP1 NPHP3 NPHP4 NPHS1 NPHS2 NR0B1 NR3C2 NR5A1 NSDHL NTRK1 NUP62 OBSL1 OCA2 OCRL OFD1 OPA3 OTC P3H1 PACS1 PAH PAK3 PALB2 PAX2 PAX6 PC PCCA PCCB PCDH15 PCK1 PDHA1 PDHB PDHX PDP1 PDSS1 PDSS2 PEX1 PEX10 PEX12 PEX13 PEX14 PEX16 PEX19 PEX2 PEX26 PEX3 PEX5 PEX6 PEX7 PHF6 PHKA1 PHKA2 PHKB PHKG2 PHOX2A PHOX2B PIGA PIK3CA PITX2 PKHD1 PKLR PKP1 PLA2G6 PLCE1 PLEC PLEKHG5 PLG PLOD1 PLP1 PMM2 PMP22 PNKD PNPLA1 PNPO POLG POLH POLR1C POLR1D POMGNT1 POMT1 POMT2 POR PORCN POU1F1 PPT1 PQBP1 PREPL PRF1 PRICKLE1 PRICKLE2 PRKAG2 PRKAR1A PROC PROP1 PRPS1 PSAP PSAT1 PSTPIP1 PTCH1 PTEN PTH1R PTPN11 PTPRC PYCR1 PYGL RAB23 RAB27A RAB3GAP1 RAB3GAP2 RAD51C RAF1 RAG1 RAG2 RANBP2 RAPSN RARS2 RASA1 RD3 RDH12 RECQL4 RELN REN RETREG1 RFT1 RIN2 RMND1 RNASEH2A RNASEH2B RNASEH2C ROR2 RPGRIP1 RPGRIP1L RPS6KA3 RS1 RSPH4A RSPH9 RTEL1 RUNX1 RUNX2 RYR1 SACS SALL1 SAMHD1 SBDS SC5D SCARB2 SCN2A SCN4A SCN9A SCNN1B SCNN1G SCO2 SDCCAG8 SEC23B SELENON SFTPB SFTPC SGCA SGCB SGCE SGSH SH2D1A SH3BP2 SH3TC2 SIGMAR1 SIL1 SIX1 SLC12A1 SLC12A6 SLC16A2 SLC17A5 SLC19A2 SLC19A3 SLC1A3 SLC25A13 SLC25A15 SLC25A19 SLC25A22 SLC26A2 SLC26A4 SLC2A1 SLC2A10 SLC2A2 SLC35A1 SLC35C1 SLC35D1 SLC37A4 SLC39A13 SLC3A1 SLC45A2 SLC46A1 SLC4A11 SLC6A5 SLC6A8 SLC7A7 SLC9A6 SLX4 SMAD4 SMARCAL1 SMC1A SMC3 SMN1 SMPD1 SMS SNAP29 SOS1 SOST SOX10 SOX18 SOX2 SOX9 SP110 SPAST SPATA7 SPRED1 SRD5A2 SRD5A3 ST3GAL5 STAR STAT3 STAT5B STIL STK11 STRA6 STX11 STXBP1 STXBP2 SUCLG1 SUOX SURF1 SYNE2 TAC3 TACO1 TACR3 TBCE TBX5 TCF4 TCOF1 TCTN1 TCTN2 TDP1 TERT TF TFAP2A TFAP2B TGFB1 TGFBR1 TGFBR2 TGM1 TH TIMM8A TINF2 TJP2 TK2 TMEM138 TMEM216 TMEM237 TMEM67 TNFRSF13B TNFRSF13C TNNT1 TNXB TP63 TPK1 TPM2 TPM3 TPP1 TRAPPC2 TREX1 TRIM32 TRIM37 TSEN2 TSEN34 TSEN54 TSFM TSHB TSPAN12 TSPYL1 TTC21B TTC8 TTN TTPA TUBA1A TUBB3 TYR UBA1 UBR1 UMOD UNC13D UQCRB UQCRQ UROS USH1C USH1G USH2A VAMP1 VDR VHL VLDLR VPS13B VPS33B WAS WDPCP WDR45 WDR62 WFS1 WHRN WNK4 WNT10A WNT3 WNT5A WNT7A WRAP53 WRN WT1 XIAP XPA XPC ZAP70 ZBTB24 ZDHHC9 ZEB2 ZFP57 ZIC3 ZMPSTE24 ZNF469
Column: gim201750x1.xls-TableS1A-Table_S1A_924_genes_analyzed_in_this_study
Caption: Click here for additional data file

Genes (862): AAAS ABAT ABCA12 ABCA3 ABCB11 ABCC6 ABCC8 ABCD1 ABHD12 ACAD9 ACADL ACADM ACADS ACADSB ACADVL ACAT1 ACE ACOX1 ACTA1 ADA ADAMTS10 ADAMTS13 ADAMTS2 ADAMTSL2 ADGRG1 ADGRV1 AGA AGL AGPAT2 AGPS AGRN AGT AGTR1 AGXT AHI1 AIRE ALDH18A1 ALDH3A2 ALDH5A1 ALDH7A1 ALDOB ALG1 ALG11 ALG12 ALG2 ALG3 ALG6 ALG8 ALG9 ALMS1 ALOX12B ALOXE3 ALPL ALS2 ALX1 ALX3 AMACR AMER1 AMT ANKH ANO10 ANTXR2 AP3B1 APTX AQP2 AR ARFGEF2 ARG1 ARHGEF9 ARL13B ARL6 ARSA ARSB ARSL ARX ASL ASPA ASPM ASS1 ATCAY ATIC ATM ATP6AP2 ATP6V0A2 ATP7B ATP8B1 ATR ATRX AUH AVPR2 B3GLCT B4GALT1 BAAT BAG3 BBS1 BBS10 BBS12 BBS2 BBS4 BBS5 BBS7 BBS9 BCKDHA BCKDHB BCOR BCS1L BEST1 BLM BLOC1S3 BRAF BRIP1 BSCL2 BTD BTK BUB1B CACNB4 CASK CASP10 CAV3 CBS CC2D2A CCDC8 CCDC88C CCN6 CD19 CD40LG CD96 CDAN1 CDH23 CDK5RAP2 CDKL5 CEP152 CEP290 CFH CFL2 CFTR CHAT CHD7 CHRNA1 CHRNB1 CHRND CHRNE CHRNG CHST14 CHST3 CLCF1 CLCN1 CLDN1 CLDN19 CLN3 CLN5 CLN6 CLN8 CLRN1 CNGB3 COG1 COG4 COG5 COG6 COG7 COG8 COL11A2 COL17A1 COL1A1 COL1A2 COL2A1 COL4A1 COL7A1 COL9A1 COL9A2 COL9A3 COLQ COMP COQ2 COQ8A CORO1A COX10 CPAP CPLANE1 CPS1 CPT1A CPT2 CREBBP CRLF1 CRTAP CRYAB CSF1R CSTB CTC1 CTDP1 CTNS CTSD CTSK CUL7 CYBA CYBB CYP11A1 CYP17A1 CYP1B1 CYP21A2 CYP27A1 CYP27B1 CYP4F22 D2HGDH DARS2 DBH DBT DCLRE1C DCN DCX DDB2 DDC DGUOK DHCR24 DHCR7 DHDDS DHH DKC1 DLAT DLD DLL3 DMD DMP1 DNAH11 DNAH5 DNAJC19 DNAJC5 DNAL1 DNMT3B DOCK8 DOK7 DOLK DPAGT1 DPM1 DPM3 DPYD DSP DTNBP1 DYNC1H1 DYNC2H1 EBP EDA EDAR EDARADD EDN3 EDNRB EFEMP2 EFNB1 EHMT1 EIF2AK3 EIF2B1 EIF2B2 EIF2B3 EIF2B4 EIF2B5 ELANE ELN ELP1 ENPP1 EP300 EPHX1 EPM2A ERBB3 ERCC1 ERCC2 ERCC3 ERCC4 ERCC5 ERCC6 ERCC8 ESCO2 ETFA ETFB ETFDH ETHE1 EVC EVC2 EXOSC3 EYA1 F11 F5 F9 FA2H FAH FAM20C FANCA FANCB FANCC FANCD2 FANCE FANCF FANCG FANCI FANCL FANCM FASLG FBLN5 FBN1 FBN2 FERMT1 FGA FGB FGD4 FGF10 FGF3 FGF8 FGFR1 FGFR2 FGFR3 FGG FH FKRP FKTN FLCN FLNA FLNB FLNC FMO3 FOXC1 FOXL2 FOXN1 FOXP3 FRAS1 FREM1 FREM2 FRMD7 FUCA1 FZD4 G6PC1 G6PC3 G6PD GAA GALC GALE GALK1 GALNS GALT GAMT GAN GATM GBA1 GBE1 GCDH GCK GCSH GFAP GFI1 GFM1 GFPT1 GJA1 GJB2 GJB6 GJC2 GLB1 GLDC GLE1 GLI3 GLIS2 GLMN GLRA1 GLRB GLUD1 GNAS GNPAT GNPTAB GNPTG GNRH1 GNRHR GNS GORAB GOSR2 GP1BA GP1BB GP9 GPC3 GPC4 GPHN GPR143 GRHPR GRIP1 GSS GTF2H5 GUCY2D GUSB HADH HADHA HADHB HAX1 HBA1 HBA2 HBB HCCS HEPACAM HES7 HESX1 HEXA HEXB HGSNAT HIBCH HLCS HMGCL HOXA13 HPRT1 HPS1 HPS3 HPS4 HPS5 HPS6 HRAS HSD17B10 HSD17B3 HSD17B4 HSD3B2 HSPG2 HYCC1 HYLS1 ICOS IDS IDUA IFT80 IGBP1 IGF1 IGHMBP2 IKBKG IL2RA IL2RG IL7R INPP5E INSR INVS IQCB1 ISCU ITGA6 ITGB4 IVD JAG1 JAK3 KBTBD13 KCNA1 KCNE1 KCNJ1 KCNJ11 KCNJ13 KCNQ1 KCTD7 KIF21A KIF7 KIFBP KISS1R KRAS KRT14 KRT16 KRT17 KRT18 KRT5 KRT6A KRT6B KRT6C KRT8 L1CAM LAMA2 LAMA3 LAMB2 LAMB3 LAMC2 LAMP2 LARGE1 LBR LCA5 LFNG LHX3 LHX4 LIFR LMBRD1 LMNA LMX1B LPIN2 LPL LRP2 LRP5 LRPPRC LTBP2 LTBP4 LYST MAGT1 MAN2B1 MAP2K1 MAP2K2 MAPK10 MATN3 MCCC1 MCCC2 MCEE MCOLN1 MCPH1 MECP2 MED12 MESP2 MFN2 MFSD8 MGAT2 MID1 MKS1 MLC1 MLPH MMAA MMAB MMACHC MMADHC MMUT MOCS1 MOGS MPDU1 MPI MPL MPV17 MPZ MRPS16 MRPS22 MTHFR MTM1 MTR MTRR MTTP MUSK MVK MYCN MYH3 MYH7 MYO5A MYO7A MYOT NAGA NAGLU NAGS NBN NCF1 NCF2 NCF4 NDP NEB NEK8 NEU1 NEUROG3 NHLRC1 NHP2 NIPAL4 NIPBL NKX2-1 NLRP3 NME8 NOP10 NOTCH2 NPC1 NPC2 NPHP1 NPHP3 NPHP4 NPHS1 NPHS2 NR0B1 NR3C2 NR5A1 NSDHL NUP62 OBSL1 OCA2 OCRL OFD1 OPA3 OTC P3H1 PAH PALB2 PAX2 PAX6 PC PCCA PCCB PCDH15 PDHA1 PDHB PDHX PDP1 PDSS1 PDSS2 PEX1 PEX10 PEX12 PEX13 PEX14 PEX16 PEX19 PEX2 PEX26 PEX3 PEX5 PEX6 PEX7 PHF6 PHKA1 PHKA2 PHKB PHKG2 PHOX2A PHOX2B PITX2 PKHD1 PKLR PKP1 PLA2G6 PLCE1 PLEC PLEKHG5 PLG PLOD1 PLP1 PMM2 PMP22 PNKD PNPLA1 PNPO POLG POLH POLR1C POLR1D POMGNT1 POMT1 POMT2 POR PORCN POU1F1 PPT1 PQBP1 PREPL PRF1 PRICKLE1 PRICKLE2 PRKAG2 PRKAR1A PROC PROP1 PRPS1 PSAP PSAT1 PSTPIP1 PTCH1 PTEN PTH1R PTPN11 PTPRC PYCR1 PYGL RAB23 RAB27A RAB3GAP1 RAB3GAP2 RAD51C RAF1 RAG1 RAG2 RAPSN RARS2 RASA1 RD3 RDH12 RECQL4 RELN REN RFT1 RIN2 RNASEH2A RNASEH2B RNASEH2C ROR2 RPGRIP1 RPGRIP1L RPS6KA3 RS1 RSPH4A RSPH9 RTEL1 RUNX2 RYR1 SACS SALL1 SAMHD1 SBDS SC5D SCARB2 SCN4A SCN9A SCNN1B SCNN1G SCO2 SDCCAG8 SEC23B SELENON SFTPB SFTPC SGCA SGCB SGCE SGSH SH2D1A SH3BP2 SH3TC2 SIL1 SIX1 SLC12A1 SLC12A6 SLC16A2 SLC17A5 SLC19A2 SLC19A3 SLC1A3 SLC22A5 SLC25A15 SLC25A19 SLC25A22 SLC26A2 SLC26A4 SLC2A1 SLC2A10 SLC35A1 SLC35C1 SLC35D1 SLC37A4 SLC39A13 SLC3A1 SLC45A2 SLC46A1 SLC4A11 SLC6A5 SLC6A8 SLC7A7 SLC9A6 SLX4 SMARCAL1 SMC1A SMC3 SMN1 SMPD1 SMS SNAP29 SOS1 SOST SOX10 SOX18 SOX2 SOX9 SP110 SPATA7 SPRED1 SRD5A2 SRD5A3 ST3GAL5 STAR STAT3 STAT5B STIL STK11 STRA6 STX11 STXBP1 STXBP2 SUCLG1 SUOX SURF1 SYNE2 TAC3 TACO1 TACR3 TBCE TBX5 TCOF1 TCTN1 TCTN2 TDP1 TERT TF TFAP2A TFAP2B TGFB1 TGFBR1 TGFBR2 TGM1 TH TIMM8A TINF2 TJP2 TK2 TMEM138 TMEM216 TMEM237 TMEM67 TNFRSF13B TNFRSF13C TNNT1 TNXB TP63 TPK1 TPM2 TPM3 TPP1 TRAPPC2 TREX1 TRIM32 TRIM37 TSEN2 TSEN34 TSEN54 TSFM TSHB TSPAN12 TSPYL1 TTC21B TTC8 TTN TTPA TUBA1A TUBB3 TYR UBA1 UBR1 UMOD UNC13D UQCRB UQCRQ UROS USH1C USH1G USH2A VDR VHL VLDLR VPS13B VPS33B WAS WDPCP WDR62 WFS1 WHRN WNK4 WNT10A WNT3 WNT5A WNT7A WRAP53 WRN WT1 XIAP XPA XPC ZAP70 ZBTB24 ZDHHC9 ZEB2 ZFP57 ZIC3 ZMPSTE24 ZNF469
Column: gim201750x1.xls-TableS1B-Table_S1B_874_genes_compiled_for_the_Resilience_Project
Caption: Click here for additional data file

Genes (74): AHI1 AIMP1 AKT3 ALG13 ANO3 ASXL1 ATP1A3 ATP2B3 ATP7B BRAF CA5A CBL CLCN2 CLN3 CLPB COL4A3 COL6A1 CPT1A CSTB CYC1 DCDC2 DGUOK DMD DNM1L DST DYRK1A EHMT1 ELN EPG5 GALC GJB2 H6PD HAL IDS KANK1 KCNQ2 KIF1A KIF7 KMT2A LBR MAGT1 MAT1A MECP2 MED12 MTO1 MYLK MYO15A MYO5B NDST1 NTRK1 PACS1 PAK3 PCK1 PHKA2 PIGA PIK3CA PRF1 PSAT1 RANBP2 RETREG1 RMND1 RUNX1 SCN2A SCN4A SIGMAR1 SLC17A5 SLC25A13 SLC2A2 SMAD4 SPAST SPRED1 TCF4 TMEM67 WDR45
Column: gim201750x1.xls-TableS1C-Table_S1C_75_genes_compiled_from_the_candidate_gene_list_from_the_TIDEX-BCproject
Caption: Click here for additional data file

Paper: PMC5729344
